Paper: PMC11190241
Source: Rummagene, which extracts columns of genes from supplementary tables. Genes are given as human symbols even where the study used another organism, and not in the table's order.

Column: 42003_2024_6452_MOESM1_ESM.pdf-15-Primary_antibodies
Genes (5): GAPDH, GPX4, PPM1F, SLC7A11, TXN
